Paper: PMC4810446
Source: Rummagene, which extracts columns of genes from supplementary tables. Genes are given as human symbols even where the study used another organism, and not in the table's order.

Column: v1.xml-Table_2-Gene_Symbol
Genes (13): PTGES3, PTGER2, PTGIR, PTGS1, PTGER4, PTGDS, PTGFR, PTGER1, PTGES2, PTGS2, PTGES, PTGIS, PTGER3
